Paper: PMC4076640
Source: Rummagene, which extracts columns of genes from supplementary tables. Genes are given as human symbols even where the study used another organism, and not in the table's order.

Column: scrt454.nxml--Gene
Caption: When ADSCs were co-cultured with primary SCCs cells (see Table **4**)  Changes in the protein expression levels of ADSCs and pSCCs in co-culture compared to mono-culturebFGFCCL2CCL3CCL4CCL5CXCL9CXCL10EotaxinGM-CSFG-CSFHGFIL-1bIL-2IL-4IL-6IL-7IL-8IL-10IL-12IL-13IL-17INF-αINF-γMMP-1MMP-3MMP-9MMP-10TNF-αVEGF
Genes (17): KISS1R, CXCL14, CXCL6, CXCL5, CCND2, CCL20, CXCL3, VEGFA, CXCL1, MMP3, CCL28, SERPINE1, CCL5, CXCL2, IL6, PTGS2, ITGA2B

Column: scrt454.nxml--Protein
Genes (18): IL6, CCL3, CXCL9, CXCL10, CCL4, IL10, IL17A, CCL2, MMP10, IL7, CCL5, VEGFA, MMP9, HGF, IL4, MMP3, IL13, IL2

Column: scrt454-S1.docx-0-gene
Caption: To a lesser extent the expression of NR4A3 (4.7-fold), TLR-2 (4.6-fold), CXCL**1**  Additional file 1: Table S1A) Co-culture of ADSCs and A431-SCC-cell line - Part 1. Minor changes in the gene expression of ADSCs - Part 2. Minor changes in the gene expression of A431-SCCs. B) Co-culture of ADSCs and primary SCCs. Part 1. Minor changes in the gene expression of ADSCs. Part 2. Changes in the gene expression of primary SCCs. Table S1 Part A. Minor changes in the gene expression levels of ADSCs and A431-SCCs in co-culture compared to mono-culture. GUSB was used as referring housekeeping-gene. Only changes of 2.5-fold or higher are displayed. Part 1 displays the changes in the gene expression levels of ADSCs. Part 2 shows the changes in the gene expression levels of A431-SCCs. Arrows mark an up- (↑) or down-regulation (↓) of the gene expression compared to the referring mono-culture. Table S1 Part B. Minor changes in the gene expression levels of ADSCs and pSCCs in co-culture compared to mono-culture. GUSB was used as referring housekeeping-gene. Only changes of 2.5-fold or higher are displayed. Part 1 displays the changes in the gene expression levels of ADSCs. Part 2 shows the changes in the gene expression levels of pSCCs. Arrows mark an up- (↑) or down-regulation (↓) of the gene expression compared to the referring mono-culture  Click here for file
Genes (17): CCND3, PPBP, STAT4, FGFR4, E2F1, NFKB2, CYCS, SPP1, CCND1, PIK3CD, NFKBIA, MCAM, DVL1, MMP2, FGF2, TYMP, RELB

Column: scrt454-S1.docx-1-gene
Genes (7): FOS, ETV4, CYCS, MCAM, PMAIP1, PPBP, IKBKE

Column: scrt454-S1.docx-2-gene
Genes (14): CXCL12, CXCR4, MMP2, MMP9, CCL2, PIK3CD, TPBG, CCL3, CXCL11, FGFR4, CCL8, FOS, BCL2, CCL13
